Source: Rummagene, which extracts columns of genes from supplementary tables. Genes are given as human symbols even where the study used another organism, and not in the table's order.

Genes (11): DUSP4, DUSP7, DUSP9, DUSP10, DUSP14, DUSP1, DUSP2, DUSP6, DUSP5, DUSP8, DUSP16
Column: v1.xml-Table_1-Gene

Genes (6): DUSP1, DUSP9, DUSP4, DUSP10, DUSP14, DUSP16
Column: v1.xml-Table_1-MKP_name

Genes (5): DUSP8, DUSP4, DUSP14, DUSP6, DUSP1
Column: v1.xml-Table_2-DUSP

Paper: PMC5154921
